Paper: PMC2949727
Source: Rummagene, which extracts columns of genes from supplementary tables. Genes are given as human symbols even where the study used another organism, and not in the table's order.

Column: 1465-9921-11-124.nxml--Unnamed_0
Caption: obtained from Eurofins MWG Operon (Ebersberg, Germany). Sequences are given in table 1 and **2**  Probe sequences as used for real time RT-PCRTLR1TLR2TLR3TLR4TLR5TLR6TLR7TLR8TLR9TLR10TNF-αIL10IL6β-Actin
Genes (12): IL10, IL6, TLR1, TLR10, TLR2, TLR3, TLR4, TLR5, TLR6, TLR7, TLR8, TLR9
